Paper: PMC7140841
Gene lists read by software from the paper's tables and supplementary files (Rummagene). Names were converted to human gene symbols, whatever the organism studied; row order is not kept.

Column: genes-11-00314.nxml--Gene
Caption: yielded 31 potentially damaging variants distributed across 17 DNA repair genes among the cases (**Table 2**)  Potentially damaging mutations identified in men with lethal prostate cancerATMBRCA1CHEK2ERCC3FAN1FANCMHLTFMRE11AMUTYHNEIL1NTHL1POLGPOLLRAD18RECQLRECQL5TP53
Genes (17): RECQL, RAD18, CHEK2, ERCC3, NTHL1, MUTYH, TP53, MRE11, NEIL1, ATM, POLL, FAN1, BRCA1, HLTF, POLG, RECQL5, FANCM
